Paper: PMC12867126
Gene lists read by software from the paper's tables and supplementary files (Rummagene). Names were converted to human gene symbols, whatever the organism studied; row order is not kept.

Column: NIHMS2139346-supplement-Supplementary_Table_S1.pdf-0-RNU1_28P
Genes (26): NPM2, CPS1, ERP27, IGF2BP3, WDR97, KLRC2, ARSL, ADGRF4, BEGAIN, ESYT3, SMKR1, AMBP, CXCL11, PCDHGA10, STPG4, UBD, XKR9, DDN, MYH7B, IDO1, TBC1D3L, MYOM3, CXCL10, GZMB, FBXO2, PKDREJ

Column: NIHMS2139346-supplement-Supplementary_Table_S1.pdf-1-LINC01106
Genes (41): RDM1, POLR3G, SPATA31H1, CLSPN, PLPP3, PREX2, SORD, CENPU, ERCC6L, STRIP2, HASPIN, NEIL3, PLXDC2, GASK1B, ADGRG5, PINLYP, C1QTNF2, ESCO2, EME1, PSMB9, PAX6, TNS2, KLF9, MEF2C, ZNF366, CFAP263, CDCA2, SPIN4, CCDC3, SVEP1, KLF8, PSAT1, RUMY4, EIF5AL1, HEG1, WARS1, RGPD8, CFAP157, NOTCH4, TNNI1, NUP62CL

Column: NIHMS2139346-supplement-Supplementary_Table_S1.pdf-2-GIMAP1
Genes (43): ROBO4, PRSS23, CACNA2D2, TEF, SDC2, SH2D3C, FAM124B, GPRASP1, SEPTIN4, FBXL7, CYYR1, RASL12, MPDZ, KDR, SETBP1, ITGA9, EMILIN3, NDN, EXOC3L1, S1PR1, INKA1, RASGRP2, TM4SF18, ADGRB1, CALCRL, PER1, LDB2, DIPK2B, CDH6, TBX2, TAMALIN, FZD8, NRIP2, CHST7, IGFBP7, ZNF135, SOX18, HRC, CAMK1D, SOX7, TMEM204, THBD, DAAM2

Column: NIHMS2139346-supplement-Supplementary_Table_S1.pdf-3-GNG2
Genes (44): TIE1, CCDC8, RAB44, SCHIP1, ECSCR, PLA2G4C, OLFML2A, KIF5C, DEMA1, GLI1, PTCH2, SAMD11, KLF2, ESAM, LRRC32, ESPNL, CDH5, CCL14, ZNF667, TEK, ARHGEF15, SERPINF1, COPZ2, EDNRB, MAPK10, SEMA6C, HLX, CCM2L, PALMD, CD34, A2M, SGK1, CRISPLD1, FLRT2, RAMP3, EGFL7, MMRN2, TRO, TMEM88, HIC1, HSPA12B, FHL5, ACSS3, NHSL2

Column: NIHMS2139346-supplement-Supplementary_Table_S1.pdf-4-GPX3
Genes (43): GASK1A, COL14A1, ECM2, C1QTNF3, TMEM119, SCARA3, RBP7, FIGN, THSD7A, COLEC11, A1BG, SHE, SEMA3G, SLC2A4, ADAMTS10, DMD, LIMS2, EBF1, SLC15A2, COX4I2, RAB7B, PDE7B, PNPLA7, DOK6, CAND2, PDGFD, ADHFE1, CLEC14A, NMUR1, FAM162B, INSYN1, DEPP1, APLNR, COL21A1, PDE1A, ADAMTS1, GPR162, RAMP2, AFF3, KCNT2, TSPAN18, THY1, C1QTNF5

Column: NIHMS2139346-supplement-Supplementary_Table_S1.pdf-5-SOX17
Genes (41): CACNA1H, LPL, ZNF418, MAP2, MPZ, GADD45B, PDE1B, RASD1, CSRNP3, SCARF1, AR, ADAMTSL1, CLEC3B, TLL1, ADCY2, GFRA2, PIEZO2, CH25H, PLD4, GHR, FAM107A, PODN, JAM2, FBLN1, NEGR1, SEMA5B, LIFR, ADAMTS8, CYS1, PPP1R3C, NPR1, ADGRD1, ADAM33, NUDT11, DACT3, GJA4, USHBP1, NAP1L3, PEG3, CD1C, KANK3

Column: NIHMS2139346-supplement-Supplementary_Table_S1.pdf-6-MYL9
Genes (41): GPR146, C1QTNF7, FCER1A, CD300LB, VMO1, GNAO1, GALNT16, SLIT3, TNXB, FXYD1, ATP1B2, PPP1R14A, GPC3, ZNF626, TRIL, RGMA, SLC35F1, SCUBE2, NOVA1, CFD, STEAP4, PWP2, AQP1, IGF1, CDH23, PLAC9, PKNOX2, FBXL22, EMCN, FAM13C, CXCL12, SSTR2, SOCS3, TENT5B, PTX3, TMEM255A, PDE2A, SCN4B, SCN9A, CAVIN2, LGI4

Column: NIHMS2139346-supplement-Supplementary_Table_S1.pdf-7-NBEA
Genes (41): OGN, CCL4L2, AQP8, ADH1B, TAGAP, GSTM1, CASS4, ABCA8, GRIK3, HSPB6, GREM2, CCL3L3, PRIMA1, IL1RN, FABP4, CD36, PLIN4, GATD3, SFRP1, SLCO4C1, RETNLB, MT1M, UGT1A1, CD69, FFAR2, PYGM, TACR2, TFF2, CNTN1, ATP1A2, C7, EPHA7, FLT3, MAMDC2, ACTL8, GSTM5, DPT, MFAP5, EBF2, CHRDL1, LDB3

Column: NIHMS2139346-supplement-Supplementary_Table_S1.pdf-8-CALCB
Genes (40): WIF1, PRSS56, CA4, SLC14A1, VWA5B1, KRT32, SERPINA7, TMIGD1, NTS, FGF20, IGF2, SLC22A11, KRT40, PPBP, HSPB3, KRT31, LY6G6D, NEUROG2, FADS6, PTF1A, CLDN8, MAGEA4, LCN15, NOTUM, INSL5, NEUROD1, COL2A1, SLC30A2, MS4A12, UGT2A3, SLC5A8, TMEM132C, FGF3, TRIM71, ITLN2, SULT2A1, F7, IGF2BP1, GDF10, PHYHIPL

Column: NIHMS2139346-supplement-Supplementary_Table_S1.pdf-9-CA1
Genes (43): KRT39, RSPO4, EYA1, ZG16, CPN1, C6orf15, ORM1, SLC39A2, DLX3, SCNN1B, PRR9, RNF182, LRP2, MUCL1, ELAVL2, AIRE, BHLHA9, CTXND1, KRT23, GUCA2B, GPR83, TNNC2, TMEM252, APOA2, AQP8, VENTX, GNG4, DRD2, SVOPL, GRM8, CACNG4, MAGEB17, SPMIP5, CHGB, PCSK1N, GUCA2A, SLC26A3, SLC38A3, MYBPHL, NPTX2, MMP20, UPK2, AMER3

Column: NIHMS2139346-supplement-Supplementary_Table_S1.pdf-10-PCDH19
Genes (43): MAP7D2, GLYATL2, HCAR1, KLHL34, CYP4F8, FOLR1, UMODL1, SLC15A1, POU5F1B, URAD, GABRA3, UGT2B10, SERPINA6, CXCL14, RBP2, TCAP, VSTM2L, APOB, MRLN, TCHH, TAC1, ENPP3, ISM2, QPRT, NKD1, SYN3, DKK4, CYP2B6, CLCA4, PCP4, STMND1, UTS2R, SLC6A4, LPO, FAM240A, PKLR, REN, SYT4, PRAP1, KNG1, POU6F2, UPK1A, RIIAD1

Column: NIHMS2139346-supplement-Supplementary_Table_S1.pdf-11-MEP1AP4
Genes (36): GBX2, CAB39L, CRIPTO, COL9A3, COL9A1, SLC13A2, HOXC12, FABP1, FZD10, VGLL1, AP3B2, CHP2, STRA6, TEKT5, SLC1A7, CAMKV, F10, P2RX3, GCG, C3orf85, OTOP2, GPR143, PYY, APCDD1, PTPRO, SLC39A5, TRPM6, UGT1A8, UPK3A, ELF5, CTTNBP2, ZNF285, PIPOX, SEC14L4, LHFPL7, BRINP2

Column: NIHMS2139346-supplement-Supplementary_Table_S1.pdf-12-NAT16
Genes (34): SPMIP10, SCN5A, MAGEA3, ACE2, ZNF492, PHACTR3, C19orf18, RUBCNL, MTTP, GPR15LG, ACSL6, LRFN2, AXIN2, SLC13A3, MUC12, HUNK, SLC30A10, MEP1A, GOLGA6L2, LRRC36, STOML3, CPA6, ERP27, ASCL2, PLA2G12B, SLC26A2, PCSK2, CPLX2, CRIPTO3, SHISA9, CST4, SCG3, HMGCS2, XPNPEP2

Column: NIHMS2139346-supplement-Supplementary_Table_S1.pdf-13-NKD2
Genes (34): SLC4A10, NPFFR1, WNT11, ZNF541, IZUMO2, R3HDML, LIPC, NXPE4, RASL10B, SMTNL2, PDE6A, NPY5R, SHISA6, RIPPLY3, CLDN6, C10orf67, F11, TG, C20orf204, CTNNA2, VSTM2B, TYRP1, CLGN, DLX5, PAX7, KRTAP3-1, REEP1, ALKAL1, DRD1, SLC51B, CEL, EVX2, TINAG, SCT

Column: NIHMS2139346-supplement-Supplementary_Table_S1.pdf-14-CHGA
Genes (34): KCTD16, L1CAM, TH, PALM3, KCNT1, C1orf105, SLC2A12, ABCB1, KCNK17, SLC35D3, SOAT2, DPEP1, CYP4F2, QPCT, CNTN3, RPL10L, TRIM54, LEFTY1, GCM1, SULT1C4, SLC28A1, CLSTN2, TBX10, RBP1, SACK1C, MOGAT3, HSD3B2, GLRA2, NOX1, CKMT2, TMEM72, ZP2, LRIT2, WFDC10A

Column: NIHMS2139346-supplement-Supplementary_Table_S1.pdf-15-CCDC33
Genes (41): RGN, SOSTDC1, CDHR1, OGDHL, GJC3, PRAC1, CES1, CPB1, SLC19A3, TMEM176A, PRR15, CBY2, SV2C, OXGR1, SLC6A18, CBLN1, SERPIND1, SPATA25, LY6G6F, MAGEA6, TNFRSF19, CAPS, VAV3, C5orf52, SMPX, SELENBP1, LRRC2, CEACAM7, IHH, CECR2, NRXN2, HCN1, SPACA3, RPRM, TMEM150C, RNF43, IGFL4, IL17F, PTPRD, PAH, CCL25

Column: NIHMS2139346-supplement-Supplementary_Table_S1.pdf-16-AIFM3
Genes (39): TMEM63C, FTCD, FREM2, OBP2B, FGGY, CKB, KL, MYOM3, EPDR1, LCN12, DIO3, SLC38A4, SESN1, IGSF23, RSPO2, PNMT, EGF, SALL4, CACNA1E, KRT36, VANGL2, HOXD12, NBPF6, ARID3A, KCNJ16, SERPINA10, NPY1R, CLVS2, RXFP4, AREG, PNPLA1, EPHA7, ABCC2, TNMD, GLYATL1, TRIM63, ISX, ABAT, SLC7A10

Column: NIHMS2139346-supplement-Supplementary_Table_S1.pdf-17-FREM1
Genes (39): CST1, NODAL, ADH1C, GABRR1, KIF1A, ID1, NXPH1, MYEF2, TLE2, OPCML, HOGA1, PLAGL2, UGT2B17, NR1I2, WASF3, SLC7A9, CTSV, ZNF606, HOXD11, MEX3A, PPP1R14D, RNLS, CLEC2L, CFTR, AKR1C4, HOXD10, BMP3, ST6GAL2, KLRG2, SLC38A11, RASSF10, HOXA2, PMEPA1, FABP6, ATP12A, OCA2, RASGRF1, PGAP3, SCARA5

Column: NIHMS2139346-supplement-Supplementary_Table_S1.pdf-18-UGT1A10
Genes (36): AFP, LGR6, SYT7, CELF5, MME, DEFB1, SFTA2, KRT12, TMEM82, BEX2, ANO9, CDK5R2, CST2, C1GALT1C1L, AKNAD1, ZNF853, HCRT, ASB5, GGT7, GABRA4, SLC27A6, CST6, TMPRSS13, DUSP15, ENGASE, GPC5, PLCB4, GLP2R, SFRP5, EVX1, CKM, MMP11, WNT5B, NEURL2, RP1, SGK2

Column: NIHMS2139346-supplement-Supplementary_Table_S1.pdf-19-LIN7A
Genes (35): GSPT2, SUSD3, PRSS23, SHROOM2, USP2, FBXO2, SLC22A31, AMACR, FAM178B, CABCOCO1, LEP, ARHGDIG, SEZ6L, NALF2, TMEM176B, RXRG, POFUT1, PNLIPRP2, PADI1, BRSK2, RPS6KA6, TMC2, KISS1, CYP24A1, SNCAIP, SIX2, KRT20, NKX6-3, KHDRBS3, TMEM132D, GGH, PPP1R14C, KCNG1, HSD3B1, SULT1E1

Column: NIHMS2139346-supplement-Supplementary_Table_S1.pdf-20-CARD11
Genes (39): KRT75, AOAH, TMEM236, AGMO, TCP11, MAGEA11, PI16, ERICH4, VIP, LRRC19, GRK1, GREM2, HTR4, SPINK6, FMN2, ODAM, SSUH2, CHRNA1, MAPRE3, TDRD12, CCDC170, NRCAM, AGT, DDC, ISLR2, ADGB, NKAIN3, SEMA5A, NTRK2, SLC6A3, CFAP74, SLC5A6, NFE2, MCMDC2, GNGT1, ZSWIM3, CELF3, CHST13, ALKAL2

Column: NIHMS2139346-supplement-Supplementary_Table_S1.pdf-21-EMX2
Genes (39): CAPN6, BPI, CEACAM8, NPY4R, HS3ST5, GLOD5, CBLN2, STMN2, PACRG, AKAP4, IL34, THSD7B, HOXA3, RLN2, NCKAP5, CHODL, GRPR, HPSE2, NHERF4, DPYSL5, CLDN15, LRRC43, ARL11, WNT6, RUNDC3A, ATP9A, HSD11B2, PNLIPRP1, MPP1, SLC22A2, ADGRF4, LY6G6C, SPATC1L, TNFSF11, MLH1, TCF7, CHN2, TSPAN6, HSPH1

Column: NIHMS2139346-supplement-Supplementary_Table_S1.pdf-22-SLC10A4
Genes (35): FABP3, PABPC1L, CEBPA, MYL3, PGBD5, LAPTM4B, APOLD1, LPL, NRXN3, ZNF536, PTP4A3, KIF25, CPE, SLC14A2, RTL8A, NEK3, CH25H, ATOH8, PMFBP1, FCGRT, THBS4, TMEM35A, TREH, JCHAIN, SERPINE2, LUZP2, ROBO2, SELENOP, GAS2, DDAH2, CATSPERQ, PIGZ, KRTAP5-1, NKX2-1, MUC20

Column: NIHMS2139346-supplement-Supplementary_Table_S1.pdf-23-OIT3
Genes (40): ZNF423, EN2, CLCN2, FGF18, SOWAHA, EREG, VSTM2A, APOD, PID1, FRMD1, KCNMB4, FAM3B, CD300LG, CEACAM6, C1QTNF12, C12orf56, ANKDD1B, MLXIPL, MADCAM1, DPP10, RGR, CERS4, GRB7, ZNF662, GFRA3, SLC6A19, ACTL8, FITM2, ZNF503, FUZ, CYP39A1, MMP7, TGFBI, COL17A1, IGFBPL1, CADPS, CLDN3, FGF19, PLA2G4F, SPMIP4

Column: NIHMS2139346-supplement-Supplementary_Table_S1.pdf-24-GPR150
Genes (37): SNTN, TFCP2L1, PRDX5, COLEC10, SLC22A3, ZNRF3, CDHR5, MYL12BP2, DAPK2, MOCS3, NHLRC1, ADRA2C, IYD, TTPA, ZNF610, RAB32, DDX27, TF, DHRS12, DSG1, SMOC2, BTNL3, GRIK2, CLDN9, CDX2, ADAMTSL2, FOXD2, TAS1R3, RDH12, SPIRE2, CCDC88B, VIL1, LIME1, FCER1A, CWH43, NINL, ARSL

Column: NIHMS2139346-supplement-Supplementary_Table_S1.pdf-25-LINC02298
Genes (35): CYP2W1, FBXO24, CSTL1, NT5DC3, MCHR1, MYH7B, LPCAT1, RORB, SPDYE5, MEIS2, PLBD2, CROCC2, APIP, TREM1, CTXN1, POLR2A, SLN, C4orf50, DDO, SPIN3, ADAM12, SMCHD1, CD86, SIRPB2, SLC23A1, SERP2, CPNE1, TIGIT, PCDHGA6, SPRED3, CDH26, NANOS3, CARTPT, THEMIS, EMID1

Column: NIHMS2139346-supplement-Supplementary_Table_S1.pdf-26-ADGRE4P
Genes (42): DMXL2, SLA, PTPRC, TAFA2, GBP2, GIMAP5, PLA2G2D, HEPACAM2, WNT4, PPM1K, IRF1, SSTR5, CFAP276, RRH, MT1M, CD7, OR2AG2, ANKRD1, NUSAP1, WNT10B, LMO4, GCKR, CCDC88A, SACS, CXCR2, IFI30, PCDH9, TNFAIP2, C4BPB, IL15, FAM171A2, FER, GPR84, C1QA, GPR158, AGPAT4, F3, CYBB, KRT7, IGFBP1, SBSPON, SLC11A1

Column: NIHMS2139346-supplement-Supplementary_Table_S1.pdf-27-NCF2
Genes (38): RSPH1, ZNF543, RELL1, SLFN5, EFNA5, TRPA1, ATP8B3, SLC9A7, MARCO, ARNT2, FCGR2B, GALNT14, ITGB7, HOXD3, TFEC, TNFRSF11A, FAM174B, BMPR1B, EVI2A, PRKAR2B, LCK, NR4A2, CD96, TLR2, ALDH1A2, ANKRD33, IL33R, PLEKHD1, TYMS, RUMY2, TNFSF13B, RNASE4, STEAP4, KDELR3, FBXO6, PIK3AP1, LCP2, SMCO2

Column: NIHMS2139346-supplement-Supplementary_Table_S1.pdf-28-RADIL
Genes (40): PCDHGB3, HAVCR2, GALNT5, ANXA1, LILRB4, IRX3, PTAFR, PROX2, KCNJ15, HELB, TMEM145, POLR2J2, APOL6, AFAP1L2, TOGARAM2, ACRBP, CHST5, VSIG4, SULT1C2, MSR1, MAP3K6, DPYSL2, ZNF488, PIAS2, B3GAT1, PDIA2, COX20, MCUB, ARHGAP10, MS4A14, SYNGR1, CLEC12A, TENT5B, C19orf38, KLK10, MAEL, KCND3, SIX3, IZUMO1, ARL17B

Column: NIHMS2139346-supplement-Supplementary_Table_S1.pdf-29-CYP2C9
Genes (33): FGFR2, DNER, PDGFRL, RIMS3, BCL2A1, PLPPR1, FOXD4, CR1, SYT13, CD300E, MDM2, ANXA2R, CAPN9, SIRPB1, CD84, OSR2, PARP14, ASRGL1, CA9, GPRC5D, DIABLO, SLA2, SLC7A2, BMAL2, BAAT, MUC1, SLC1A1, AJAP1, GCNT3, PCDHGA4, RP1L1, CCL13, CD209

Column: NIHMS2139346-supplement-Supplementary_Table_S1.pdf-30-ATP1B3_AS1
Genes (31): ABCC8, IL12RB2, FBXL13, BCAT1, IL10, FPR1, SLC47A2, TOX, CLEC7A, NBEAL1, FYB1, SLC28A3, KCNK1, PEG10, GPR141, IFI6, FAM169A, APOBEC3H, APOL2, ANK1, GFAP, C1QB, CXCR6, NRTN, LILRA6, NFATC1, LILRB3, ADGRG3, IQCM, BATF3, TNRC6B

Column: NIHMS2139346-supplement-Supplementary_Table_S1.pdf-31-RN7SL368P
Genes (32): TNC, SLC25A21, TLE6, CXCL11, BEAN1, KLHL11, NUTM2B, IL19, SPHK1, RAB38, ADRB1, CCDC200, IL2RA, SLAMF8, TDRD1, C3orf49, TJP2, UBE2L6, APOL4, SYNPO2L, GNAT2, FCGR1A, ANO2, FFAR2, SLC31A2, FDCSP, MICB, FXYD4, ADAM28, ZMYND15, ALPK2, CMTM2

Column: NIHMS2139346-supplement-Supplementary_Table_S1.pdf-32-SNORA5A
Genes (26): WNT8B, CLNK, CD226, C11orf65, C8orf74, TANC2, FER1L5, CFAP57, AADAC, SLFN12L, AQP9, RAB3A, S100A9, SHF, MMP1, VWA3B, CBLIF, GPR3, CCL4L2, ST6GALNAC6, PCDHGA5, KLK6, TAS2R4, RNF125, IL2RB, ADGRE1

Column: NIHMS2139346-supplement-Supplementary_Table_S1.pdf-33-TIMM23B_AGAP6
Genes (35): DPYD, CHRM1, JAK2, ST3GAL3, PRF1, VTCN1, CXCR4, AGAP2, SIX4, ZNF618, ZNF695, PTGER2, CALB2, TSSK3, PDCD1, ROBO3, FRAS1, XCL2, LIPN, GRIK1, HCN2, PLEK, CNFN, GZMK, KLK11, CEACAM3, IL9R, USP18, FCGR2C, ICAM5, SLC34A3, RAC3, HRH2, ARHGEF4, SLC2A5

Column: NIHMS2139346-supplement-Supplementary_Table_S1.pdf-34-RPL21P80
Genes (32): HAPLN3, MGAM, DNAH11, CLEC5A, KCNQ2, ERFL, TYMP, IFIT2, MT2A, FCGR2A, KCNJ3, SYCE3, GRIP2, RHOF, ILK, KLHDC7B, SPDYE1, ISYNA1, ARC, CCNB3, DYNLT4, REG1B, HYPK, TIAM1, IRX2, PADI4, TENT5A, ITIH6, STS, NPAS3, GRIA3, TCAF2

Column: NIHMS2139346-supplement-Supplementary_Table_S1.pdf-35-NCCRP1
Genes (38): RAP1GAP, PLCL2, GPR27, CCL8, KRT1, MLPH, CALHM6, GP6, TCP11L2, SLC7A11, CEACAM4, RNF152, FSCN1, IFIT3, ASB14, IGFL2, RAB26, CXCL17, APOL1, CD74, APOBEC3G, ABCG5, ACKR4, PAX9, KLRK1, CLEC4E, GPR174, PCDHGB1, TCN1, DPY19L2, CIST1, AKAP3, MRC1, TFF1, XAF1, CSF3R, CLEC6A, DOCK5

Column: NIHMS2139346-supplement-Supplementary_Table_S1.pdf-36-THBS1_IT1
Genes (31): NFIA, SLC4A4, HDHD2, KCNN2, CXCL8, ANO1, ST6GALNAC2, MYRF, DPF1, PDCD1LG2, TVP23C, TLL2, POTEF, NPW, FAM186A, GCNT7, CATSPERB, ARHGEF10, PRSS27, LRRC26, MMP12, MYRFL, SMIM35, CCL7, RGL4, PRH2, CEP85L, OXCT1, CCNP, KRT6B, PCDHB13

Column: NIHMS2139346-supplement-Supplementary_Table_S1.pdf-37-PTMAP12
Genes (28): OAS2, CYP19A1, HPR, LAIR2, TP73, PLAAT1, ENO2, KYNU, APOBEC3A, MTNR1A, BHMT, NAIP, CASKIN1, SDR16C5, TMPRSS3, SLC6A16, AIF1L, SLFNL1, SACK1A, LINGO1, RNF144B, IL1RN, CXCR1, IL18RAP, IFI44L, ARG1, RDH16, RAET1E

Column: NIHMS2139346-supplement-Supplementary_Table_S1.pdf-38-TRBV9
Genes (36): LRRC73, SERPINB5, CD8A, HES7, GFI1B, CDH15, LRRC4, BARX2, AURKC, ZNF564, HTR2B, PLA2G4A, UST, PTGS2, TMEM151A, BST2, TP53AIP1, SLC43A3, TMEM40, TGFBR3L, CCL4, CC2D2B, ABCG8, PRODH, ONECUT2, SOX8, CCDC68, GRAMD1B, RUMY3, GBP1, SMC1B, ANKRD36, SLC18A1, XIRP1, WARS1, FFAR4

Column: NIHMS2139346-supplement-Supplementary_Table_S1.pdf-39-ANXA2P1
Genes (31): PGLYRP3, RASGRP1, CBFA2T3, SAXO3, HPSE, GLT1D1, DMBT1, SAMD9L, FCGR3B, IL1R2, IL21, SHOC1, HTR3A, SP140, PLAAT5, MAD1L1, AVPR1A, RPL22L1, ESR2, MAK, ETV5, CALB1, PLA2G3, PKD1L3, SCN2A, FCGR3A, WNT7B, ENTREP1, FCAR, APOL3, ZIC2

Column: NIHMS2139346-supplement-Supplementary_Table_S1.pdf-40-NDUFA4L2
Genes (26): ABCA3, FER1L6, NOTCH2NLC, EOMES, CAMK2A, LYZ, AMZ1, SPDEF, ARMC3, PLLP, VEPH1, HOXD1, MAMLD1, PRH1, ALDH1L1, SLC5A4, PNMA2, ATOH1, PCDHB8, CXCL13, IGFL3, RIMBP3, CRYBA2, SLC1A3, RTN4RL2, OR2I1

Column: NIHMS2139346-supplement-Supplementary_Table_S1.pdf-41-MAP3K5_AS2
Genes (32): CD164L2, UBASH3B, PTPRU, DTHD1, HERC3, HSPA4L, TRIB2, MUC4, PROK2, FGFBP2, ZBED2, TLR8, PLA2G2A, AGBL4, DEFA6, SYCP3, TBX21, BIRC3, CCL5, CRTAM, FCRL6, MT1E, CD163, MUC16, ASPHD2, HOXC4, PLK2, FBXO39, GAD1, ANKRD36B, HOXC11, H3C10

Column: NIHMS2139346-supplement-Supplementary_Table_S1.pdf-42-PRDM16
Genes (34): KLRD1, CREB3L1, KHDC1, ZNF114, SPRR1A, PRKCG, SECTM1, CD55, LRRN3, DAPK1, COL6A6, NPSR1, GATA4, GJA3, TPO, ADGRF1, NKG7, TINCR, LYG1, CHST4, SMIM33, MEFV, CCL18, ITIH2, SH2D1B, SPINK4, CXCL10, MUC2, CD244, GSDMC, LYPD5, FBXL16, KCNE1, B3GNT4

Column: NIHMS2139346-supplement-Supplementary_Table_S1.pdf-43-SNHG22
Genes (26): H2BC15, PLEKHG4B, DRGX, HOXC8, DOC2B, LYPD3, MUC17, TTC24, MATR3, CYP1A1, GJB5, KIAA1549L, PI3, HOXC9, SPDYE2, TRPM8, H2BC6, SERPINA1, FASLG, ARX, DNAAF3, MUC3A, CTSW, FPR2, CCK, IL31RA

Column: NIHMS2139346-supplement-Supplementary_Table_S1.pdf-44-CHRFAM7A
Genes (32): MAPK12, SLC6A14, KCNRG, CRYBA4, ARK2C, CAMK2N2, PNPLA3, CD274, KCNQ5, H2BC8, TNFSF9, ZBED6, HOMER2, KRT17, GZMH, CA8, CAPN14, C8G, KCNC1, EMX1, TRNP1, ANKRD45, ZIC5, ANGPTL7, EML5, INSYN2B, ERFE, SLC16A7, DIRAS3, AIM2, FAM177B, CTSE

Column: NIHMS2139346-supplement-Supplementary_Table_S1.pdf-45-RN7SL809P
Genes (38): RBM44, AGR2, RAMP1, ZNF578, SPTB, CHST6, PDE10A, GZMA, LAG3, H4C8, BEX1, SNPH, INSM1, PLAAT4, COL6A5, FRMPD2, AQP5, CLEC4D, SAA2, H2AC8, FAM167A, PRDM8, GALNT13, KISS1R, CXCL9, A2ML1, CLDN20, RAB3B, ONECUT3, DNAH2, H1-2, H3C14, XKR9, TTN, VRTN, PRSS41, ADGRG6, FOXD1

Column: NIHMS2139346-supplement-Supplementary_Table_S1.pdf-46-ZNF410
Genes (27): TFAP2A, KLRC1, SULT1C3, BEGAIN, GJB6, H3C8, TGM1, PLCXD3, DEFA5, VSTM5, CKLF, COLGALT2, DLEU7, GBP4, IGFL1, ALOX12B, RAB27B, CFAP46, GPR82, FLG, ABCA12, PRSS21, CD109, S100A12, HSD17B1, GFI1, SLC25A48

Column: NIHMS2139346-supplement-Supplementary_Table_S1.pdf-47-LINC02649
Genes (31): ALOXE3, NKX3-1, RFX6, CIITA, SAA1, SYT12, IL36RN, LRRTM1, CCDC141, GPR18, NXF3, H2BC26, CHRNA7, H2AC11, IFNG, CP, INSYN2A, CPS1, AQP3, DCDC2B, DIPK1C, ELOVL3, CCL26, HCAR2, FAT2, CA7, NTSR1, SPDYA, BBOX1, LINGO4, RARRES1

Column: NIHMS2139346-supplement-Supplementary_Table_S1.pdf-48-NPM1P26
Genes (30): HOXC6, PCDHGA8, NME9, NCR1, NTRK3, NEUROG3, REG1A, HOXC10, GPR21, ZNF683, SLC34A2, S100A8, H3C3, MUC5B, NDUFV2, S100A7, HCAR3, ITGAD, GABRP, ALOX15B, IL17REL, FBXW10B, ZBTB20, IDO1, SMTNL1, SERPINB2, H2BC11, SLITRK5, GBP5, DUSP4

Column: NIHMS2139346-supplement-Supplementary_Table_S1.pdf-49-ARHGEF38_IT1
Genes (28): KIR2DL4, VNN1, PM20D1, FYB2, ULBP2, HMSD, H2BC18, PIWIL1, TRIM72, DHRS2, PLA2G2F, OMG, IGFALS, REG4, GBP6, HRK, EDDM13, ZNF460, NXPH4, KLK13, LY6D, VNN2, IL36G, MIOX, ANKRD36C, LRRTM2, SERPINB7, GNLY

Column: NIHMS2139346-supplement-Supplementary_Table_S1.pdf-50-M1AP
Genes (26): SBSN, MUC5AC, SMIM38, UTS2B, SPRR3, PGC, CLDN18, RBP3, MSH4, H2BC7, HMX3, MUCL3, H4C5, SPIN2A, H2BC4, TRIM7, SEMG1, PRSS2, TP63, TFF2, H2BC13, TNNT1, H2AC20, IL17C, H2AC13, KRT13

Column: NIHMS2139346-supplement-Supplementary_Table_S1.pdf-51-SCARNA7
Genes (22): SPRR2D, H1-4, TRPV6, PSAPL1, H3C2, H3C12, KRT16, KRT14, KRT6A, H2BC17, GP2, KRT6C, MUC6, ANXA10, KRT5, CLCA2, SPRR1B, H4C4, SPRR2A, PAEP, H1-5, H1-3

Column: NIHMS2139346-supplement-Supplementary_Table_S1.pdf-52-NOTUM
Genes (43): PTPRO, COL2A1, NPTX2, AQP8, CACNG4, GRM8, SLC14A1, CA4, SLC26A2, GPR15LG, HMGCS2, GNG4, KRT40, LCN15, SLC26A3, CRIPTO, IGF2BP1, ASCL2, ZG16, UGT2A3, CAB39L, SLC30A2, PCSK1N, GUCA2A, SCNN1B, CHGB, C6orf15, HUNK, PRSS56, FABP1, SLC39A5, TNNC2, MS4A12, CXCL14, APCDD1, KRT23, CYP2B6, POU5F1B, QPRT, MAP7D2, ENPP3, NKD1, WIF1

Column: NIHMS2139346-supplement-Supplementary_Table_S1.pdf-53-COL9A3
Genes (47): SLC13A2, XPNPEP2, NTS, FOLR1, QPCT, MTTP, SELENBP1, SLC1A7, SLC13A3, SYN3, SLC22A11, VAV3, TRPM6, DRD2, DPEP1, F10, MOGAT3, ACE2, URAD, NXPE4, ACSL6, STRA6, PCP4, MEP1A, RUBCNL, PCDH19, AXIN2, SLC6A4, CTTNBP2, LEFTY1, NKD2, WNT11, VENTX, GDF10, GPR143, CEL, SLC39A2, SLC15A1, TMEM132C, NOX1, RBP1, MUC12, ABCB1, CHP2, VSTM2L, PIPOX, RBP2

Column: NIHMS2139346-supplement-Supplementary_Table_S1.pdf-54-CEACAM7
Genes (44): CPLX2, PTPRD, TG, L1CAM, SLC19A3, C3orf85, ISX, AIFM3, REEP1, FGGY, CYP4F2, RNF43, EYA1, F7, SESN1, ABAT, CKB, AREG, TMEM176A, SERPINA6, COL9A1, SLC35D3, CKMT2, TINAG, ARID3A, POU6F2, PRR15, IHH, PKLR, VANGL2, TMEM252, TAC1, ERP27, LHFPL7, ISM2, SLC2A12, PLA2G12B, CES1, PHYHIPL, TMIGD1, MYOM3, CLDN8, CFTR, CDHR1

Column: NIHMS2139346-supplement-Supplementary_Table_S1.pdf-55-ID1
Genes (45): SGK2, GGT7, PALM3, TMEM150C, CPA6, LRRC36, NRXN2, PPP1R14D, TMEM176B, OXGR1, ABCC2, SLC51B, PMEPA1, LRRC2, EPDR1, PLCB4, MEX3A, CAPS, SYT7, FREM1, CLSTN2, ENGASE, ADH1C, PLAGL2, TNFRSF19, PHACTR3, RNF182, CTSV, MMP11, ELF5, TLE2, REN, LGR6, ANO9, CST1, PRAC1, SOSTDC1, NR1I2, SHISA9, MAGEB17, DLX3, TMEM63C, HCAR1, PGAP3, NPFFR1

Column: NIHMS2139346-supplement-Supplementary_Table_S1.pdf-56-POFUT1
Genes (43): MAPRE3, KHDRBS3, FREM2, SHROOM2, TBX10, CLDN15, SULT1C4, DDC, TCF7, VWA5B1, SLC38A4, RNLS, CTNNA2, AOAH, GSPT2, DIO3, ATP9A, KRT20, HSPH1, RASSF10, HSD11B2, AGT, GGH, SALL4, PPP1R14C, TMPRSS13, RASL10B, PAH, TSPAN6, PRSS23, UPK3A, LRRC19, TRIM54, FABP6, MME, SEMA5A, MYEF2, SLC5A6, LCN12, CARD11, SHISA6, FGF20, ELAVL2

Column: NIHMS2139346-supplement-Supplementary_Table_S1.pdf-57-NTRK2
Genes (46): ZNF853, FADS6, APOLD1, MPP1, EREG, CPE, RTL8A, SERPINE2, UMODL1, NEK3, ALKAL1, ST6GAL2, ZNF606, SUSD3, CAPN6, WNT5B, HOXA3, CLDN3, SLC38A3, COL17A1, PIGZ, FCGRT, BEX2, OGDHL, SCARA5, EGF, TGFBI, RPS6KA6, MUC20, HOXD10, GRB7, MLH1, ZSWIM3, NEUROD1, MLXIPL, SELENOP, PTP4A3, LAPTM4B, DDAH2, SPMIP5, CEACAM6, BRSK2, PABPC1L, TMEM236, CEBPA, IGFL4

Column: NIHMS2139346-supplement-Supplementary_Table_S1.pdf-58-GUCA2B
Genes (44): PRDX5, SMOC2, CCDC170, PID1, SLC38A11, LMO4, ZNRF3, MCUB, GLRA2, TFCP2L1, SOWAHA, LPL, LIN7A, MAGEA4, SPIRE2, F3, CYBB, FITM2, CADPS, EPHA7, CAMKV, CDX2, ZNF503, PLA2G4F, AGAP2, EVX1, CDHR5, DDX27, NME9, SNCAIP, H2BC26, APOD, SULT1C2, RAB32, R3HDML, ADGRF4, CLCN2, ARSL, PLBD2, VIL1, AMACR, TNFAIP2, CCDC88B, SERPINA10

Column: NIHMS2139346-supplement-Supplementary_Table_S1.pdf-59-POLR2A
Genes (44): PIAS2, RAC3, KDELR3, FGFR2, SYT13, IL17C, SLC1A1, SLFN5, ASRGL1, BMAL2, PCDHB13, PTAFR, AFAP1L2, APOL6, NEUROG3, TOX, GALNT5, FYB1, PLA2G3, CD84, TIAM1, ADAM28, SLC2A5, KLK10, DLEU7, MICB, BCAT1, MAP3K6, WNT7B, SACK1A, SULT1C3, APOL4, CAMK2N2, TNFRSF11A, ARHGEF4, C1QA, CEP85L, PIK3AP1, MSR1, DPYSL2, GBP2, USP18, SLC28A3, AQP9

Column: NIHMS2139346-supplement-Supplementary_Table_S1.pdf-60-PTGER2
Genes (43): HOXC11, CXCL11, PARP14, TANC2, IL2RB, GCNT3, HCAR3, PLCL2, CCNP, SP140, SHF, S100A9, UST, MSH4, IRX2, IFI6, KLK11, TGM1, APOL2, MUC1, TLR8, APOBEC3G, SOX8, EDDM13, DPYD, UBE2L6, CA9, RAB26, MDM2, C1QB, GPR82, TCP11L2, TNC, FRAS1, KCNK1, TNRC6B, MUC16, FCGR3B, RASGRP1, ANXA1, SPHK1, RNF125, PRF1

Column: NIHMS2139346-supplement-Supplementary_Table_S1.pdf-61-PLEK
Genes (39): GATA4, CXCR4, RNF152, ANKRD36, ZNF618, SERPINB2, TCN1, IFIT2, BEGAIN, TENT5A, ANKRD36B, MAMLD1, FPR2, PNPLA3, MRC1, HAPLN3, STS, AIF1L, FOXD1, BARX2, REG1B, KYNU, LINGO1, RNF144B, IFIT3, JAK2, M1AP, ONECUT2, XAF1, TYMP, SLC25A48, SLC4A4, CSF3R, FCGR2A, MT2A, MMP1, TP73, SMIM33, CCL4

Column: NIHMS2139346-supplement-Supplementary_Table_S1.pdf-62-SPTB
Genes (47): MYRF, IFI44L, SLC7A11, CD8A, HOMER2, CHRNA7, MLPH, APOL1, GRAMD1B, PRDM16, GPR18, PNMA2, SAA2, CXCL8, RAP1GAP, FSCN1, PLA2G4A, CD74, SLC34A2, GZMH, CTSW, DOCK5, SDR16C5, SLC43A3, FER1L6, GAD1, CBFA2T3, FAM177B, TMPRSS3, NFIA, IL1RN, ANO1, ENO2, C8G, CCL26, OAS2, SYT12, ADGRF1, PRKCG, OXCT1, PSAPL1, CCDC68, ERFE, ZIC2, MMP12, SLC1A3, TFF1

Column: NIHMS2139346-supplement-Supplementary_Table_S1.pdf-63-FFAR4
Genes (40): CHST6, ZNF683, H3C3, SERPINB5, NKG7, NKX3-1, FCGR3A, PLLP, LY6D, INSM1, SERPINB7, ABCA3, RPL22L1, MATR3, CHST4, KLRD1, APOL3, DMBT1, ETV5, PTGS2, AIM2, GJB5, CXCL13, ALDH1L1, HPSE, UBASH3B, CALB1, BST2, COXFA4L2, ZIC5, GBP1, NDUFV2, OMG, LYPD5, IL1R2, ASPHD2, XKR9, LRRTM1, WARS1, SAMD9L

Column: NIHMS2139346-supplement-Supplementary_Table_S1.pdf-64-FBXL16
Genes (43): PLK2, LAG3, HCAR2, BIRC3, DEFA6, CD163, TP63, SLC16A7, MUC4, SNPH, PTPRU, SPINK4, CREB3L1, CXCL10, LYZ, HSPA4L, ATOH1, DAPK1, CCL5, KIAA1549L, CCL18, SECTM1, MUCL3, MAPK12, KRT13, SPDEF, CA8, PLA2G2A, NPSR1, ABCA12, CD55, TRIB2, HOXC6, DOC2B, FAM167A, ONECUT3, PRDM8, NXF3, AQP5, OR2I1, VSTM5, MT1E, CD274

Column: NIHMS2139346-supplement-Supplementary_Table_S1.pdf-65-DNAH2
Genes (45): RAB3B, GBP5, SERPINA1, H2AC20, AGR2, CPS1, MUC17, H2BC13, VNN2, AQP3, ULBP2, RAB27B, CXCL9, PLAAT4, TRNP1, RARRES1, H1-2, ANKRD36C, GZMA, IDO1, CP, TRIM72, NTSR1, SLC6A14, H3C12, ALOX15B, GABRP, TNFSF9, TFAP2A, PI3, GFI1, MUC2, COLGALT2, SEMG1, HMX3, ADGRG6, PDE10A, DEFA5, GBP4, CD109, ZNF460, RAMP1, CIITA, CTSE, S100A8

Column: NIHMS2139346-supplement-Supplementary_Table_S1.pdf-66-GNLY
Genes (29): DUSP4, GP2, ANXA10, NXPH4, SPRR1B, H2AC13, MUC5B, VNN1, REG1A, MUC6, KRT16, KRT14, H3C2, TRIM7, TRPV6, H2BC17, TNNT1, MUC5AC, H4C4, SPRR3, REG4, PAEP, H1-5, PIWIL1, H1-3, H2BC4, CLDN18, H1-4, TFF2

Column: NIHMS2139346-supplement-Supplementary_Table_S1.pdf-67-PAEP
Genes (38): ORM1, FMO2, TM4SF4, AMER3, PCDHA5, HMX3, SCG3, CHRNB2, DEFA5, CALCB, H4C4, KIF1A, EPHB6, A2ML1, SLC22A31, LEP, INSM1, F11, MUC16, EEF1A2, NEUROD1, TMPRSS11E, CHGB, CLDN18, KCNQ2, SPRR3, H1-5, GP2, ASB5, KRT14, DPYSL5, SFTPB, RIMS4, AP3B2, INSL5, MUCL3, SYT4, CARTPT

Column: NIHMS2139346-supplement-Supplementary_Table_S1.pdf-68-PGC
Genes (41): LRP2, NKX2-1, ORM2, VGF, SEZ6, GCG, ALOX15B, CXCL8, PCOLCE2, H1-4, IBSP, LCN15, PRG4, APOB, NKAIN2, UNC13A, WNT7A, RUNDC3A, HP, ADIPOQ, THSD7B, CYP3A4, BRINP3, EMX2, CACNA1E, GABRB3, HCAR2, H2BC13, LRRTM1, DHRS2, DEFA6, KRT16, CLDN8, KRT6A, IGFL1, KRT6C, TCF23, NCCRP1, CRABP1, H3C2, PAX4

Column: NIHMS2139346-supplement-Supplementary_Table_S1.pdf-69-ARSLP1
Genes (40): CCK, KLRG2, SLC26A9, H2AC13, UNC5A, PSCA, CCDC144A, SLC7A14, SPRR2D, ST18, H4C5, LRRN1, KRT6B, NKAIN1, HCAR3, FABP4, SLC5A8, PCDHGA8, SLAMF9, SVOP, IDO1, MKRN3, C6orf15, PLA2G2F, ATP12A, PENK, CREB3L3, H1-3, SEZ6L, SMIM38, LHFPL4, IL36G, TPH1, UGT2B10, SLITRK5, CXCL10, H2BC17, STMN2, ANO3, MMP8

Column: NIHMS2139346-supplement-Supplementary_Table_S1.pdf-70-H2AC20
Genes (39): EPYC, ENTHD1, SHISA9, LBP, PLIN1, GLYATL2, PPP1R1A, SERPINA6, PCDHA4, HOMER2, CDK5R2, TFF1, PCSK2, ASB12, GRM4, ADGRG2, DIPK1C, COLEC10, XKR9, PLIN4, SLITRK3, PHYHIPL, TCAP, SLN, SYNPR, SCEL, SEMA3D, EIF5AL1, COLGALT2, ANK1, CP, GJB6, MARCO, NEUROG3, KIRREL2, TDRD9, DIRAS2, IL36RN, XIRP1

Column: NIHMS2139346-supplement-Supplementary_Table_S1.pdf-71-SPESP1
Genes (37): TCHH, ATCAY, H3C14, SLIT1, HSPA6, SLC5A7, SERPINA10, FYB2, DCSTAMP, EVX2, OR2I1, CNTN1, NLRP2, CSF2, HOXB13, SLITRK4, SERPINB2, TENM1, HRK, OGDHL, GZMH, MYOC, ZNF683, FBLL1, MYBPC1, IFNG, ECEL1, NOS1, LMX1B, RBFOX1, ZNF492, H4C8, VSIG1, GABRQ, CLEC6A, ZNF750, CXCL11

Column: NIHMS2139346-supplement-Supplementary_Table_S1.pdf-73-POLR2J3_1
Genes (30): CROCC2, SPDYE2, LINGO4, LRRC36, GREP1, GJB7, TCL1A, POLR2J2, NXNL2, BHLHA9, CRYBB2, DKK4, SERPIND1, CFAP276, TDO2, GNG13, IGFN1, SYCP2, RLBP1, KRT1, CCDC154, CSTL1, AIRE, TMEM132C, SPIN2A, PRH2, GPC3, SFRP5, PWP2, SLC4A10
